Paper: PMC3513724
Source: Rummagene, which extracts columns of genes from supplementary tables. Genes are given as human symbols even where the study used another organism, and not in the table's order.

Column: CRIM.OBGYN2012-593732.nxml--Stage
Caption: raised as they are based on case reports. This is why we present on **Table 1**  Abdominal metastasis after radical surgery for cervical carcinomaIVIBIIAIIIBIIBIA1IB2IB1
Genes (5): ATP8A2, INSM1, MAPK8IP1, MAPK8IP2, ST6GALNAC4
